Paper: PMC9724785
Source: Rummagene, which extracts columns of genes from supplementary tables. Genes are given as human symbols even where the study used another organism, and not in the table's order.

Column: DataSheet1.xlsx-Supplementary_Table_5-Supplementary_Table_5_Significant_genes_in_T2D_and_COVID-19_a_T2D_b_COVID-19_c_T2D_and_COVID-19
Caption: Click here for additional data file
Genes (541): ABCA1, ABCB9, ABCC8, ABO, ACADS, ACE, ACOXL, ACRBP, ACSL1, ACTA1, ACVR1C, ADAM30, ADAMTSL4, ADCY5, ADH7, AGAP5, AKAP6, AKTIP, ALDOA, ALKBH6, ANK1, ANKDD1B, ANKFY1, ANKH, ANKS1A, ANPEP, AQP10, ARAP1, ARG1, ARID5B, ARL13B, ARL14EP, ARL15, ARL6IP4, ARMS2, ARPIN-AP3S2, ARSG, ART3, ASCC2, ASIC2, ATG16L2, ATP13A1, ATP2A3, ATP5MC1, ATP6V0A1, ATP8B2, ATXN7, ATXN7L1, BCAR1, BCAT2, BCL11A, BCL2, BCL2L11, BDH2, BHMT, BLK, BLOC1S2, BMP8A, C12orf43, C1QTNF4, C3orf49, C8orf74, CABP1, CACFD1, CAGE1, CALCOCO2, CAMK1D, CAMK2B, CAMK2G, CAMKK2, CATSPER4, CAVIN1, CCDC12, CCDC121, CCDC47, CCDC88C, CCND2, CCNE2, CCR9, CCSER1, CD101, CDC123, CDH13, CDK2AP1, CDKAL1, CDKL2, CDKN2A, CDKN2B, CDKN2C, CEBPG, CELF1, CENPW, CEP68, CEP85, CEP97, CFDP1, CHADL, CHCHD1, CHD1L, CHFR, CHMP4B, CHRM3, CHUK, CILP2, CIRSR, CMIP, CNKSR1, CNTFR, CNTN4, COBLL1, COL4A2, CPEB3, CPNE4, CRHR2, CRIPTO, CSHL1, CSMD1, CTNNA2, CTNND2, CTRB1, CTRB2, CTTNBP2, CWF19L1, CXCR6, CYB5D2, CYTIP, DAB1, DCAF12, DCAF7, DCC, DDX20, DDX42, DEFB134, DEFB135, DEFB136, DGKB, DHFR2, DLC1, DLGAP1, DMRT2, DMRTA2, DMWD, DNM3, DOC2A, DPY19L4, DTNBP1, E2F3, EHBP1L1, EIF2B4, EIF2S2, EML2, ENPP3, EP300, EPO, ERBB4, ERLIN1, ESRP1, ETS1, EYA2, FAM110D, FAM162B, FAM180B, FAM185A, FAM219A, FAM89B, FBXL13, FBXL22, FBXO46, FBXW7, FCHSD2, FHIT, FHL2, FIMP1, FNDC4, FOLH1, FOXN3, FOXP1, FRMD4A, FSHB, FTO, FYCO1, G3BP2, GABRB3, GAD1, GALNT18, GAS7, GATAD2A, GCK, GCKR, GDF6, GHDC, GIGYF1, GINS4, GIP, GIPR, GLIS3, GLP2R, GMIP, GNAS, GNB2, GNRHR, GOLGA3, GPAT4, GPC6, GPN1, GPR45, GRB14, GRID1, GRP, GSAP, GTF3C2, GTSF1L, HAUS6, HCRT, HDAC9, HERC1, HEYL, HHEX, HIVEP2, HMG20A, HMGA2, HNF1A, HNF1B, HNF4A, HORMAD2, HSD17B12, HTT, IDE, IFNAR2, IFT172, IFT52, IGF2BP1, IGF2BP2, IL10RB, INKA2, INMT, IRF2BP1, ITGA1, ITGB6, ITIH3, ITIH4, ITPR2, JADE2, JARID2, JAZF1, JPH2, KBTBD4, KCND3, KCNH6, KCNJ11, KCNN3, KCNQ1, KCNS2, KCNU1, KIF11, KLF14, KLF7, KLHL42, KRTCAP3, KSR2, L3MBTL2, LAMA1, LARGE1, LIMD2, LIN28A, LINGO1, LINGO2, LPAR2, LPL, LRFN2, LRP1B, LRRC17, LRRC46, LTBP3, LTK, LZTFL1, MACF1, MAD1L1, MAGI1, MAML2, MANBA, MANSC4, MAP3K13, MAP3K3, MAU2, MBNL1, MCC, MCL1, MECOM, MED23, MKLN1, MON1A, MPHOSPH9, MRAS, MRPL10, MRPS35, MSI2, MSRA, MTAP, MTCH2, MTMR3, MTNR1B, MTTP, MUSTN1, MYBL2, NAGLU, NCAN, NCR3LG1, NDST2, NDUFAF6, NDUFS3, NFAT5, NFKBIZ, NHSL1, NKX6-3, NME9, NOB1, NOTCH2, NPAS3, NPC1, NQO1, NR2C2AP, NR5A2, NRBP1, NRXN1, NRXN3, NSUN3, NUCB2, NUDT5, NUP54, NUS1, NXPE3, OAS1, OAS2, OAS3, OASL, ODAPH, OGFOD2, ONECUT1, OSBPL7, OVOL1, P2RX4, P2RX7, PABPC4, PARVB, PBX4, PCNP, PCSK5, PDE2A, PDE3A, PDE3B, PDE8B, PDHX, PEAK1, PEMT, PEPD, PIGC, PILRA, PINX1, PITPNC1, PITPNM2, PKD2L1, PKHD1, PLEKHA1, PLEKHH2, PLEKHM3, PLIN2, PLXNA4, PNPLA3, POC5, POFUT4, POP7, PPARG, PPFIBP1, PPM1E, PPM1G, PPP2R2A, PPP2R2C, PPP4C, PRAG1, PRC1, PRICKLE2, PROS1, PROX1, PRSS3, PSMD6, PTGFRN, PTH1R, PTPRD, PTPRG, PTPRJ, PTPRN2, PURG, QPCTL, RAD51C, RAI1, RALGDS, RALY, RAP1A, RARB, RASGRP1, RBFOX1, RBFOX3, RBL2, RBMS1, RBMS3, RCCD1, RCVRN, RELN, REP15, RFXANK, RIOK3, RMC1, ROBO2, ROR1, RP1L1, RPAP1, RPL24, RPL8, RRAGA, RREB1, RSPH6A, RSPO3, SAMD12, SAMM50, SAXO1, SBNO1, SCD5, SCRN2, SCYL1, SDK2, SEC16B, SEC22A, SEC24C, SFMBT1, SGK2, SH3BGRL3, SLC12A8, SLC1A4, SLC22A3, SLC2A2, SLC2A6, SLC30A8, SLC35D4, SLC35G5, SLC39A11, SLC6A20, SLC9B1, SLC9B2, SLCO4C1, SLIT2, SLIT3, SLX1A, SNRPD2, SNX17, SOX7, SPATA31H1, SPPL3, SPRED2, SREBF1, SRGAP2, SSR1, ST6GAL1, STARD10, STAT3, STAT5B, STKLD1, STRADA, STX19, SULT1A4, SUPT7L, SURF1, SURF2, SURF4, SURF6, SYMPK, SYN2, TACO1, TBX6, TCF4, TCF7L2, TENT5C, TEX14, TFAP2B, TGFBRAP1, THADA, THAP8, THOC7, TIAM1, TIMP4, TLCD3B, TLE1, TMEM132C, TMEM170A, TMEM18, TNIK, TP53INP1, TRMT10C, TSLIG2, TSPAN8, TTLL6, TYRO3, UBAP2, UBE2E2, UBE2G1, UBE2R2, UBE3C, UBXN11, UNC45A, UQCR10, USH2A, USP3, VASH1, VEGFA, VPS33B, WFS1, WIPI1, WWOX, WWP2, XCR1, XKR6, YJEFN3, YKT6, YPEL3, ZBTB11, ZFP36L2, ZMAT5, ZMIZ1, ZNF101, ZNF169, ZNF251, ZNF318, ZNF34, ZNF341, ZNF385D, ZNF512, ZNF513, ZNRD2, ZNRF3, ZSWIM8, ZZEF1

Column: DataSheet1.xlsx-Supplementary_Table_6-Supplementary_Table_6_FunCoup_interactors_detected_using_PASCAL_associated_as_input; DataSheet1.xlsx-Supplementary_Table_6-Unnamed_1
Caption: Click here for additional data file
Genes (8): ABO, ASIC2, CDH13, CSMD1, DAB1, GIPR, MKLN1, PTPRD
